Gene lists read by software from the paper's tables and supplementary files (Rummagene). Names were converted to human gene symbols, whatever the organism studied; row order is not kept.

Genes (7): CCHCR1 HFE HLA-C HLA-DQA2 HLA-G MICA VARS2
Column: main.nxml-Table_4-Gene_name

Paper: PMC12513069
